Gene lists read by software from the paper's tables and supplementary files (Rummagene). Names were converted to human gene symbols, whatever the organism studied; row order is not kept.

Genes (21): ACVR2B, ADCY7, CCNT2, CDC7, DHFR, EFEMP1, MDM2, NID1, NOB1, NR1H4, PPIA, RAB11FIP2, RB1, SEMA3A, SERPINE1, SRPX2, TCF7, TYMS, USP1, XIAP, ZEB1
Column: 12967_2023_4799_MOESM2_ESM.xlsx-Table_S11-Unnamed_1
Caption: Sixty-bp fragments of the WT or a mutant Rictor 3’UTR sequences (Additional file **2**)  Additional file 2: Supplementary tables. Table S1. Oligonucleotides used for cloning Rictor 3’UTR to pMIR-REPORT. Table S2. Primer sequences for PCR. Table S3. The information about antibodies used in the study. Table S4. Summary of the data which were extracted from the total 376* HCC cases for bioinformatic analysis. Table S5. Total 114 out of 724 miRNAs which were consistently and positively expressed in all 3 cases of normal primary human hepatocytes (PHHCs) based on our microarray data (GEO accession number, GSE20077). Table S6. Clinical characteristics of the HCC patients from TCGA database. Table S7. Univariate analysis and multivariate analysis of the correlation of Rictor expression with overall survival (OS) among HCC patients. Table S8. Rictor expression associated with clinical pathological characteristics (logistic regression). Table S9. The details of GSEA comparing the low and high Rictor expression data sets. Table S10. Primers used for Sanger sequencing. Table S11. The functional annotation of miR-192 based on reported articles

Paper: PMC10729423
